Paper: PMC5192484
Gene lists read by software from the paper's tables and supplementary files (Rummagene). Names were converted to human gene symbols, whatever the organism studied; row order is not kept.

Column: genes-07-00108-s001.docx-0-Gene
Caption: Click here for additional data file
Genes (20): ATAD3B, BPIFA3, CD109, COL16A1, DMD, FAM86B1, FAM86B2, GJA9, HEYL, HIVEP3, MAMLD1, NACA, OFD1, OR9A2, PABPC1, PCLO, PIGT, TMEM125, ZNF208, ZNF492
